Source: Rummagene, which extracts columns of genes from supplementary tables. Genes are given as human symbols even where the study used another organism, and not in the table's order.

Genes (9): TACSTD2, ERBB2, GPC2, CD276, ROR1, EGFR, DLL3, MSLN, CEACAM5
Column: v1.xml-Table_1-Target

Paper: PMC13757427
